Paper: PMC7131892 (part 120 of 222)
Gene lists read by software from the paper's tables and supplementary files (Rummagene). Names were converted to human gene symbols, whatever the organism studied; row order is not kept.

Column: NIHMS1554664-supplement-Sup_DataSet_4.xlsx-GO_MDD_AB-Unnamed_33
Genes (91): ACHE, ACTN2, ACVRL1, ADORA1, AGAP2, AKAP9, AOPEP, AP4M1, ARHGAP12, BMP6, BORCS6, BTG2, CALCA, CBLB, CCT7, CD209, CD40, CDK10, CDK5, CHMP3, CHP1, COL7A1, CUL1, CXADR, DHFR, DNM2, DNMBP, DONSON, DTNBP1, EGR1, ELN, FGFBP1, FGFR1, FMO2, GALNT16, GNAT2, GRIK5, GSDMD, HDAC4, HNRNPR, IL13, IPO5, ITGB3, JMJD1C, JMJD6, KANSL1, KIF13A, KMT5B, LAMTOR3, LLGL1, MAN2C1, MED1, MED30, MICALL1, MTFP1, NME5, NR1D1, NSD2, OGFOD1, OR4S1, OR5J2, OR5M10, OR5T1, PARK7, PAX5, PCDHA6, PCDHB10, PCOLCE, PCYT1A, PRKAG3, PRKCZ, PSME1, PTK2, RACGAP1, RAPGEF3, ROCK2, RTN4R, SEC14L2, SETMAR, SIX3, SLC25A42, SPP2, SSH1, ST3GAL3, TET1, THRA, TLL1, TOMM40, TUBE1, WDR5, WNK1

Column: NIHMS1554664-supplement-Sup_DataSet_4.xlsx-GO_MDD_AB-Unnamed_34
Genes (88): ADAM11, ADAM21, AKAP7, ARF6, ARHGEF5, ATG16L1, BMP7, C1QL1, CAPG, CARD8, CCT6B, CDS1, CKS2, CLU, CRB1, CYB5R3, CYP1B1, CYP26A1, DAG1, DMRTC2, DNM1L, ELN, ENY2, EPB41L2, ESR2, FCER1G, FLRT3, FOXJ1, GAL3ST1, GALR2, GBF1, GLP2R, GLRB, GORASP1, GPR183, GRM2, GTSE1, HPX, HSP90AA1, HYAL2, ING3, JUND, KDM2A, LANCL2, MACROH2A1, MAP2K5, MAPK3, MAPRE3, MGMT, MMP16, MRPS33, NEK2, NSMF, ODAD3, ODF2, OR10AG1, OR4X1, OR5M11, PCDHGA2, PCM1, PLSCR4, POR, PPP2R3C, PRKCB, PRL, PSMA4, PTPN6, PTPRU, PYGB, RAN, RC3H2, RNF207, SBF1, SENP2, SIRT1, SIRT2, SLC35C1, SPTBN5, ST8SIA2, STIMATE, TACC2, TCF4, THOC1, TLE4, UCHL5, UMPS, ZFYVE1, ZPR1

Column: NIHMS1554664-supplement-Sup_DataSet_4.xlsx-GO_MDD_AB-Unnamed_35
Genes (85): ADAM15, ADAM28, ADRB1, AGAP3, AHCY, AICDA, APOL1, ARHGEF5, AURKA, B4GALT1, BBS4, BCL2, CAPN3, CD14, CDKN1A, CIB2, CNOT4, COBLL1, DGUOK, DLG1, DYNLT2B, EFNB2, EPC1, FABP5, FAT1, FLOT2, FLRT1, FN1, FOXF1, FOXO3, GCG, GOSR1, HOXB2, IRAK3, JAK2, JMJD6, KCNB1, KDM4D, LANCL1, LDLR, LIMA1, MAGEF1, MAVS, MBD3, MEN1, METAP1, MGAT3, MTF2, NCOA6, NLGN1, NPY5R, NTN4, OR2M7, OR4S2, OR56A4, P2RX3, PARP9, PCDH8, PDE4D, POFUT1, PPARGC1A, PRKAA1, PRKCQ, PSEN1, RAMP1, RAPGEF3, RIGI, RPL5, SCD, SGSM3, SLBP, SLC18A2, SLC35D3, SPOCK2, ST6GAL2, STAG1, STAT5B, THBS1, TUBGCP4, UBAP2L, UNKL, VPS35, VPS53, WASHC2C, WNT8A

Column: NIHMS1554664-supplement-Sup_DataSet_4.xlsx-GO_MDD_AB-Unnamed_36
Genes (83): ALKBH2, APOE, AVPR1A, BAX, BBS4, BCAR1, BCL2L13, BIRC5, BMAL1, CASQ2, CATSPER3, CBL, CCNT1, CDH3, CDT1, CHRNB2, CLCF1, COMMD1, CSNK2A2, CTTN, CYP2D6, DHODH, EED, EGFR, ERAP1, FBLN1, FGF2, FIGN, GATA3, GIPC1, GLMP, GPSM2, HAVCR2, HDAC7, IGSF9, IL21, ING3, IPO8, KDM3A, LDHA, LIMA1, LMF1, LRRC4, MCOLN1, MFSD2A, MPDU1, MSH2, MTSS2, MYO7A, NDC80, NEUROD2, NPC1, NPFF, OR13F1, OR2AJ1, OR52W1, P2RX7, PCSK9, PDCD6IP, PKD2, PTPN1, PTPRJ, RAB34, RABGGTA, RIMS1, RNF8, SETD7, SIRT2, SLC1A2, SLC28A3, SOS1, SOX11, SRSF3, ST8SIA5, ST8SIA6, STX4, TAF12, TMED5, TUBA3D, TXNDC9, UBE2M, USP28, UTS2

Column: NIHMS1554664-supplement-Sup_DataSet_4.xlsx-GO_MDD_AB-Unnamed_37
Genes (83): ABCG4, ADAMTS6, ADAP2, ADD1, ATAD5, BCAR1, C1QL1, CASP1, CASP9, CAVIN3, CCK, CCR6, CDC42, CDKN1B, CDKN2D, CEACAM6, CIB2, COL5A3, CRTAM, CYP1B1, DAD1, DHPS, DMXL2, DNM1L, EI24, ELN, EML2, ERAP2, EXOC1, FEN1, GSK3B, HMOX1, HOXB4, HSF1, JADE1, KIFAP3, LAMP5, MBD3, MBD5, NECTIN1, NF1, NFIB, NR2C1, NUCKS1, OR2T8, OR4B1, PDCD10, PDCL3, PHF2, PHOSPHO1, PKD2, PLK4, PTEN, RAB11FIP3, RAB21, RDH12, RIPK2, RNF20, RNF4, ROBO3, SEZ6, SLC27A1, SLC29A3, SLIT2, SLMAP, SMARCB1, SMARCD3, SMYD1, SNAPIN, SQLE, SRA1, ST3GAL2, ST3GAL4, TBC1D10A, TGFB1, TIMM17A, TSLP, TTC17, TXN, UGGT2, USP22, WIPF1, WNT1

Column: NIHMS1554664-supplement-Sup_DataSet_4.xlsx-GO_MDD_AB-Unnamed_38
Genes (82): ADAM23, ALKBH1, ANPEP, ARAP1, ASB1, ATAD5, AUTS2, BBS4, BRAF, CACNB3, CALCA, CALR, CAMK2A, CCNT2, CHD5, CHEK1, CIITA, COL4A4, CPEB4, CYLD, DNM1L, DRD2, EIF2S1, EPHB1, EPHB2, ERLIN1, ERRFI1, FCER2, FKBP1B, FOXC1, GFPT2, GRM3, GRM7, HAS3, ICAM1, IRS2, JAK2, KDM4E, KDM5A, LCAT, LEPROT, LIMA1, LYST, MCOLN1, MSH3, NDRG1, NLRP1, NOTCH1, NR1H2, NR4A1, OR11H6, OR52N5, PANX1, PARPBP, PDC, PIAS2, PITPNM1, PLET1, PLK2, PLXNB1, PNPT1, PPM1F, PRKAB2, PRSS8, PSEN1, PTGS2, PTN, RANBP6, RB1, RPL23, SLC22A1, SLC35B4, SPAG5, SPEF1, TBC1D20, TIMM10, TLE2, TMOD1, TTC17, TTC28, XRCC3, YEATS4

Column: NIHMS1554664-supplement-Sup_DataSet_4.xlsx-GO_MDD_AB-Unnamed_39
Genes (81): AKAP9, ARPC3, ASH1L, ASPM, CAMK1, CAMSAP3, CD209, CHEK2, COG3, COPB1, CUBN, DGKI, DNAJC6, DNTT, DPEP2, DRAM2, EED, ERH, FCN2, FEZ1, FMNL1, FSHB, FSTL4, GALNT3, GPI, GSK3B, ICAM1, IL12RB1, IL18, IL4, IMPG2, JUP, LAMTOR2, LGMN, LTB4R2, MAP1LC3A, MAPRE3, NDEL1, NEDD4, NLRC4, NOTCH1, NRIP2, NT5C1A, NUCLEOLIN, NUMA1, OR4K17, OR5AK2, PAXBP1, PHACTR4, PHPT1, PIRT, PKP2, PNLIP, PRKAA1, PSMF1, PTGS2, PTK2B, SASS6, SENP1, SHLD3, SIX3, SMARCA4, SQLE, SRPK2, SSH1, ST6GALNAC6, STARD10, TAF4, TBC1D17, TCF7L2, TGFB2, TH, TMEM258, TNFRSF4, TRIM16, TRPM2, TRPV1, TRPV4, TSG101, VPS54, XYLT1

Column: NIHMS1554664-supplement-Sup_DataSet_4.xlsx-GO_MDD_AB-Unnamed_40
Genes (75): ACTB, ADA, AKT1, ANKRD27, ATP2A2, AURKA, CCNA1, CCNF, CD200, CFAP418, CHMP2A, CHMP7, CHTOP, COL11A1, COL19A1, CPEB4, CYP3A5, DHPS, DIXDC1, EDEM2, FGFR2, FOXC1, HDGFL2, IL26, IL5, IL6R, ITGB1, JAK2, KDM3A, KIF3B, KPNB1, LRP4, MAP3K7, METAP1D, MRPS31, NCKAP1, NEU3, NF1, NLRP3, NME2, NQO1, OR4S1, OR5T1, OR8H1, PLEKHG2, PPARGC1B, PRDM2, PRKAA1, PRKCG, PSME2, RAMP3, RDX, RIF1, RNF126, RPS6KB1, RRAGC, RTEL1, SART3, SGIP1, SMO, SPAG6, SRI, ST6GALNAC6, TGFB1, TJP2, TLR4, TMED7, TMEM165, TPRG1L, TUSC3, USO1, USP36, UXS1, XBP1, XPO1

Column: NIHMS1554664-supplement-Sup_DataSet_4.xlsx-GO_MDD_AB-Unnamed_41
Genes (74): ABL1, ACTN2, ADGRB3, ADSS1, ANXA1, ATG5, ATP6V0D2, AXIN1, B3GALT2, BAZ2A, BCL6, BRAF, CCNB1, CCT3, CDC42, CEP57, CHMP1A, CHMP4B, CHMP7, COL16A1, CREB1, DENND1A, DENND3, DYNC1I2, EPC2, F7, GAPDH, GRAP2, GTSE1, HEYL, IL23R, IWS1, JAK2, JAKMIP1, JCAD, KCNE3, LIMCH1, LVRN, LYN, MTMR2, NCKAP1, NPR1, NPY2R, NSFL1C, OR4X1, OR5T1, P2RX6, PELI1, PLCG1, PLOD3, PPEF2, PPP1R13B, RHOA, RHOQ, RLF, RPS19, SAFB2, SC5D, SCO1, SLC6A4, SPTBN1, SPTBN5, SRCAP, SRSF7, STT3A, SYNJ1, TFAP2A, TGFB2, TMEM59, TMEM67, TRADD, UGGT1, VAMP2, ZC3HAV1

Column: NIHMS1554664-supplement-Sup_DataSet_4.xlsx-GO_MDD_AB-Unnamed_42
Genes (72): ABL1, AMD1, APOA5, ARG1, ASCL1, BTRC, C1GALT1, CACYBP, CARD11, CBY1, CCNH, CCNK, CCT2, CD40, CDHR5, CDK1, CGA, CNN2, COL1A1, DEUP1, DIAPH1, DNM1L, F2RL3, FBP1, FOXP1, GATA3, GBA1, GH1, GNB1, GPHRA, GRIK3, GSPT1, IL20, JADE1, KAT6A, KAT7, KDM4C, KIF22, LIMCH1, LYRM1, MAPK14, MAPK3, MAVS, NRG1, OR2M7, OR5T2, PGAP2, PLEKHH2, PRKAA1, PRKCZ, PTPN23, PYGO2, RAD18, RBBP5, RIC1, RNPEP, S100A13, SHANK2, SPRED1, STAT1, STC1, STX17, TBXAS1, UBAC2, UGGT1, USP13, VPS51, WIPF3, WNT11, XBP1, ZEB2, ZNF365

Column: NIHMS1554664-supplement-Sup_DataSet_4.xlsx-GO_MDD_AB-Unnamed_43
Genes (71): ABRA, ACTL6A, ADAMTS2, AGAP2, APOA4, ARVCF, AURKC, B4GALT2, BIK, BSN, CASP8, CATSPER2, CBFB, CCN2, CIT, CTNNA2, DHX58, DNM2, DPP7, EDEM2, EPO, GART, GPR35, GREM1, HIF1A, HIKESHI, HLTF, IGF1R, IL15, IL17A, IL4R, KAT6A, KMT2A, LALBA, LAMB2, MAD2L2, MAP3K7, MBD2, MEFV, MTRR, NCKAP1, NDEL1, NFATC2, NSD1, OR2T8, OR8H3, OS9, P2RX3, PCBP4, PHYH, PICK1, PKHD1, PLOD1, PLOD3, RAPGEF3, RGP1, RHO, RNF31, ROCK2, SCYL1, SELENON, SLK, SNF8, SRC, SRM, ST6GALNAC4, STMN2, TLR9, TP53, TRAK2, UTRN

Column: NIHMS1554664-supplement-Sup_DataSet_4.xlsx-GO_MDD_AB-Unnamed_44
Genes (71): ACVR1B, ALG10, ATXN3, AZIN2, B4GALT6, CAV3, CBLN1, CCND1, CEACAM1, CEP126, CKAP2, CTH, CTNNA2, CTNNB1, CTNNBIP1, CTSA, CYP2C18, DAB2IP, DIAPH1, DNMT3A, EPB41, FAM161A, FERMT1, GRIK2, HMOX1, IFT80, IL17F, IL2, IL3, KANSL2, LMX1A, LNX1, MAVS, MGAT2, MIA3, MIF, MMP2, MOCS1, MRPL4, MVK, MYB, MYCN, NCOA1, NDUFS4, NIN, NTRK1, OR52N5, OR8H2, PARK7, PCLAF, PCM1, PDE2A, PYCARD, RAB11FIP2, RARG, REST, ROBO1, SCTR, SLC12A2, SMAGP, SMPD2, SNAPIN, SORBS1, TNFSF13B, TNFSF4, TNKS2, TRPM2, VASP, VPS11, XPNPEP3, ZNF268

Column: NIHMS1554664-supplement-Sup_DataSet_4.xlsx-GO_MDD_AB-Unnamed_45
Genes (69): APLNR, ARFGEF1, ARIH2, ATXN3, B3GALNT1, B3GAT1, BCL11A, CDX2, CEACAM5, CNIH3, CORO1A, CSF2, CTNNA3, CTSH, CYLD, CYP27B1, DNM2, DPP4, FOLR1, FUT3, HCN1, HSPA8, HTR2B, KCTD17, KNCN, LRRK2, MAPRE1, MECOM, MMRN2, MYOM1, NCOA1, NID2, NR5A1, NR5A2, NSD2, NT5C, NTN1, OPA1, OPRD1, OR5AK2, OR5AS1, OXA1L, PCARE, PHF19, PITPNM1, PLK1, PLK4, PMM2, PTPN12, RAB14, RAPGEF3, RB1, RYK, SC5D, SDCBP, SDK1, SELENOK, SHLD2, SIRT4, SLC18A2, TBC1D12, TGM1, TP53BP2, TRAIP, TREM2, UBAP2L, UBE2D1, VPS35, ZNF274

Column: NIHMS1554664-supplement-Sup_DataSet_4.xlsx-GO_MDD_AB-Unnamed_46
Genes (67): ADAM7, AKR1C3, AKT1, ARFGEF1, ARHGEF7, ATRAID, CADM4, CAPN2, CCDC66, CD300A, CEP192, CHEK1, CHFR, CIT, CLEC14A, CLEC7A, CRTAM, CTCFL, CYP1B1, CYP27B1, DNAJA3, DNMT3B, DOCK4, DRD2, DRD4, FUT3, GNB3, GOLGA2, HPCA, HSP90AB1, HSPD1, ICAM1, KCNC4, KIF3C, MAK, MECOM, MMP17, MTHFR, OR6S1, OR8H1, P2RX4, PADI2, PANX1, PDIA6, PMS2, POLE3, PPAT, PSEN1, RELA, RHOA, RIPK2, RNF31, SCN5A, SLC6A4, SLIT1, SLITRK5, SNCA, ST3GAL4, ST6GAL2, SVOP, TCL1A, TGFB2, TRPV4, UBXN6, USP7, VPS26C, WNT5A

Column: NIHMS1554664-supplement-Sup_DataSet_4.xlsx-GO_MDD_AB-Unnamed_47
Genes (68): ANK3, ATM, ATXN7L3, C1QTNF3, C2CD3, CCN1, CCNA2, CDC45, CLDN15, CNR2, CNTNAP2, COMMD6, CORO1A, CYP27B1, DCC, DIXDC1, DPCD, FBXW11, FOXP1, GAA, GAMT, GATA2, HIP1R, HM13, HOOK3, HPX, IPO4, JAK2, KCNE1, KDM5B, LACRT, LRP6, MAPRE3, MEF2C, MGAT5, MRPL18, NAT8, NAV3, NDEL1, NELFA, NRP2, OGFOD2, OR4C6, OR5T1, P3H2, PARP11, PML, POLM, PPARD, PRDM7, PYCARD, RGCC, RHOA, RNF8, ROCK1, SCFD1, SIRT4, SIX1, SPTA1, STAT3, STX16, TAF5, TARBP2, TNFRSF10A, TOMM40L, UFD1, USH1G, YWHAE

Column: NIHMS1554664-supplement-Sup_DataSet_4.xlsx-GO_MDD_AB-Unnamed_48
Genes (68): AZGP1, B3GALT1, BCL2L11, BICD1, BSN, C9orf72, CACNA1S, CARD10, CATSPER1, CDC6, CDH23, CEP43, CERKL, CTNNB1, DPP3, EGR3, ESR2, EXOC2, FGF10, FURIN, GLG1, GRID2, GSK3B, GYS2, HDAC2, HMGCS1, IFNG, IFT20, IL12A, IL1A, KDM4B, KLHL20, KMO, MAPK3, MBIP, MEF2A, MFF, MRPL2, MT3, NDEL1, NOS1, NOS1AP, NRP2, OR4P4, OR5T2, PAX5, PCSK9, PDCD5, PFN2, PKN1, PPARD, PYCARD, RAN, ROCK1, SAMHD1, SH3BP4, SH3BP5, SLC8A1, ST3GAL2, STAR, STX4, SURF4, TMEM115, TRHDE, TRPC3, TSHZ3, UNC13D, WDR47

Column: NIHMS1554664-supplement-Sup_DataSet_4.xlsx-GO_MDD_AB-Unnamed_49
Genes (66): AAAS, ADAM11, ALG8, AURKA, BBC3, BMERB1, CCDC3, CCSAP, CD276, CHD3, CHMP4B, CIB1, COQ6, COX18, CREB1, CRTAM, CSNK2A2, CXCL9, DLC1, DLG4, DNAJB9, DNM3, DNMT1, FLRT3, GAL3ST3, GCNT2, GSK3B, HMGCR, HMGCS1, HPS4, HSP90AB1, IFIH1, IFIT5, IL13, IL4, ITGB2, KCNK9, KHDRBS3, KIF20A, LAMB4, MEF2A, MPPE1, MRPS27, MUL1, NPC1, NPS, OR4C15, OR8H3, OXCT1, PDE2A, PELI1, PFN2, PRDM12, PRF1, PYCARD, RPL11, SPTB, ST3GAL3, STMN2, STX8, TADA1, TBC1D9, UBE2T, UTRN, ZNF335, ZW10

Column: NIHMS1554664-supplement-Sup_DataSet_4.xlsx-GO_MDD_AB-Unnamed_50
Genes (64): ADORA1, AKAP9, AP3M1, B3GAT2, BMP6, CAMK2A, CAPN3, CARD8, CASP9, CNTROB, CTNNB1, DAB2, DNMT1, DNMT3B, DPP8, EHD1, EPHB3, EPHB4, F13B, FCN1, GNAI2, GNAT3, GRIA1, HSP90AB1, IL33, IL4, IL5, KAT6B, KIF2A, LAMB1, LAMP5, MAN1B1, MCTP1, MIEF1, MT3, NCK2, NECTIN1, NNT, NSMF, OR4A15, OR8H2, P2RX2, PCNA, PEMT, PIAS2, PRL, PRMT6, PTGIS, PTPRD, RAB4A, RIOK3, RIPK2, SPTB, SPTBN1, SSH1, ST6GALNAC6, STX4, TAOK1, THOC5, TMBIM6, TRPM2, TUBB4A, WDR35, ZNF675

Column: NIHMS1554664-supplement-Sup_DataSet_4.xlsx-GO_MDD_AB-Unnamed_51
Genes (65): ABCD4, APC2, ARMS2, ARSB, BRPF1, CAV1, CD86, CDC42, CDK1, CHMP3, CLIP3, CNOT9, DHPS, DNM1L, EP300, EPHB1, FGF1, FGF10, FN1, FUT5, GRIK2, GSTP1, GZMB, HDAC2, HNRNPR, IL7, ITGA6, KDM2B, KDM4B, KMT2B, LAMP1, MACROD1, MADD, MAP3K3, METTL21C, MFSD2A, MGAT4B, MMS19, MYO1A, NRXN1, NTM, OLFM4, OR4A16, OR5AS1, OSTF1, PARP14, PCDHB2, PEMT, PFN2, PRKAA2, RBM22, RIPK2, SIRT1, SLC45A3, SPPL3, SRI, ST8SIA3, ST8SIA4, TLK2, TMBIM6, UBE2K, WDR1, WWP2, XPO6, ZNF304

Column: NIHMS1554664-supplement-Sup_DataSet_4.xlsx-GO_MDD_AB-Unnamed_52
Genes (62): ABCG1, ACHE, ADAM19, APOH, ARL13B, ASGR2, AURKA, BRPF3, CADM1, CDH9, CDK5, CDKN2A, CLASP2, CLCF1, CLN3, COL16A1, CRIPTO, EPB42, EXPH5, GCNT3, GSDMD, HELLS, HSF4, HYAL1, IL1R2, ITCH, JAK2, KLC1, KMT5C, LARS1, MARK2, MTPN, NOD1, NOS1, NRG1, NT5E, OR2V2, OR5T1, OR6S1, PHKG2, PKHD1, PLEK, PML, POR, PPM1A, PTGS2, PTK6, RASAL3, RER1, SCAP, SNX4, SPTB, ST6GALNAC3, STC2, TAF6L, TESK2, TLR9, TMF1, TOMM20, TXNDC9, USP33, YIPF2

Column: NIHMS1554664-supplement-Sup_DataSet_4.xlsx-GO_MDD_AB-Unnamed_53
Genes (59): AKR1B1, ALAD, BBOX1, CCDC80, CCNA2, CDC25B, CDC42, CEP135, CHSY1, CRLF3, DNM1L, DTX1, DYDC2, EBI3, EHD4, FBXW11, FOXP1, FTCD, GBE1, GM2A, HSPD1, IL33R, KCNN4, LAMTOR5, LRRK2, MET, MRPL37, NAALAD2, OPCML, OR4C6, OR5D14, PALLD, PCDHB3, PCOLCE, PDCL, PDE4B, PDPK1, PICALM, PRKAA2, RAPSN, RBP1, RCOR1, RER1, RUFY1, SIRT1, SLC2A1, SNX17, STX1B, SYVN1, TBC1D30, TM9SF4, TMEM67, TNFSF11, TPM4, TPX2, UBE2D4, WNT4, YEATS2, ZEB2

Column: NIHMS1554664-supplement-Sup_DataSet_4.xlsx-GO_MDD_AB-Unnamed_54
Genes (59): ABHD6, ACADL, ATIC, BATF, BCHE, BMF, BRPF3, C1QL1, CAPZA1, CD58, CHD7, CKAP5, CLNS1A, CLSTN2, CMA1, CNTN2, COBL, CTNNB1, DCSTAMP, DYNLL1, E2F1, EDEM2, FAP, GAL3ST4, GPI, HNRNPD, HPS4, IL1R1, KEAP1, KIF3B, KPNA2, LLGL1, MEAF6, MEN1, MICAL1, MOBP, NCK2, NEK2, NFYB, NLE1, NOX4, NR6A1, OR4P4, OR5D18, P2RX1, PCDHB5, PCLO, PIK3R4, SETD1A, SKA3, SLC66A3, STAP2, TGFB1, TGFBR2, TPH1, TRAPPC13, UMPS, USP25, XCL1

Column: NIHMS1554664-supplement-Sup_DataSet_4.xlsx-GO_MDD_AB-Unnamed_55
Genes (59): ARHGEF2, ASTL, BMERB1, CASQ1, CCL24, CCNL1, CD2, CDHR2, CENPF, CHRNB2, CNOT4, DDIT4, E2F1, EFL1, EGLN3, ERBB4, FCRL3, FERMT2, FES, GABPA, GALNT3, GJB2, GNAI2, GNG12, HDLBP, IL18R1, ING5, JAK3, KIF16B, KLHL40, KPNA7, KRTCAP2, LLGL1, LRRK2, MAPK14, MAVS, MLPH, MMP2, MYRIP, NEFH, NEU4, NUTF2, OR4C15, OR6P1, PCDHB6, PPP2R5C, PWP1, RAB12, REPS1, SIRT1, SMARCB1, SORT1, STARD4, TGFB1, TGFB2, TMBIM6, TRIM25, TRPA1, WDR1

Column: NIHMS1554664-supplement-Sup_DataSet_4.xlsx-GO_MDD_AB-Unnamed_56
Genes (58): ABI1, ACTN1, AP4M1, AVPR1A, BIRC5, CALM2, CARD8, CCAR2, CEP63, CFL1, CNTNAP2, COG3, CRISP3, DECR1, DHCR24, DNAJC6, DOHH, EPHB6, F2, GANC, GBP1, GLI2, GOLGA2, HMOX1, IL18RAP, JAK2, KAT5, KIF14, KPNA4, LMX1A, NRDC, OR4A15, OR9Q1, P2RX7, PARD6A, PCDHA7, PCDHB7, PCSK9, PERP, PLK1, PRKAA1, PRPSAP2, RAB3GAP1, RASD2, RNF13, RPLP0, RPTOR, SACK1D, SELENON, SEMA3A, SETDB2, STAT1, STT3B, TEX14, TNFSF13, TXNDC9, WASL, WDR41

Column: NIHMS1554664-supplement-Sup_DataSet_4.xlsx-GO_MDD_AB-Unnamed_57
Genes (58): ACTR3C, ADAM10, ADD2, APOA1, ATP13A2, CDK2AP2, CELSR1, CTDNEP1, CYP2E1, DAP, DDC, EP300, EXOC1, EXT1, FOS, FRY, GHRHR, GLI3, GSDMD, HACE1, HCLS1, HEPACAM2, HNRNPM, IGFBP2, IPO4, KCNU1, LEPR, LRAT, MRPS15, NDE1, NECAB2, NFASC, NME7, NUDC, OR4A16, OR5W2, PCDHB15, PDGFC, PGRMC2, PHKG1, PXN, RAB11A, RAB30, RAB3GAP2, RANGAP1, RAP1A, RNF103-CHMP3, RNF168, RPN1, RTF1, SENP1, SMARCB1, SPTBN2, ST3GAL5, TADA2B, TEX14, TRPC1, YIF1B

Column: NIHMS1554664-supplement-Sup_DataSet_4.xlsx-GO_MDD_AB-Unnamed_58
Genes (58): AP3B1, APOA1, ATG16L1, BRD1, CAPZA3, CDH6, CDK5, CIT, CLASP1, CPB2, CSPP1, CTNNB1, DENND1A, DLG1, DNM1, DOCK8, DPYS, EP300, F2R, FAM162A, FRY, GFPT2, GLRA3, GPAM, HCN1, IGLL5, KCTD9, KYNU, LMAN2, MAD2L2, MLC1, MMP11, MSL2, MYPN, NLRP1, OR2V2, OR52B6, PCBD2, PCDHGA3, PDCL3, POLL, PRDM5, PRNP, RYK, SLC8A1, SLC9A1, SNCA, STX4, SULF1, TEKT2, TFR2, TOMM20L, UBXN1, VAMP8, VCP, WNT8B, XRCC2, ZP3

Column: NIHMS1554664-supplement-Sup_DataSet_4.xlsx-GO_MDD_AB-Unnamed_59
Genes (57): ABI2, ARHGEF10L, ASPSCR1, AURKC, B4GALNT2, BSN, CAMK2D, CD274, CHMP4A, CLASP1, CYP2J2, DLG2, DPYSL2, FSHR, GATA3, GCK, GLE1, GLRA1, HMGCL, ICAM1, IFNL1, IFT57, JADE1, KANK1, KCNA7, KIAA0753, KLHL42, KPNA5, LGALS1, MAP3K11, MTOR, MYADM, NPC2, OR5D14, OR6K2, PAX2, PCDH12, PDC, PKHD1, PKN1, PPM1A, PRDX3, PRMT5, PSEN1, RAB11A, RNF138, RNF31, RUVBL1, RYBP, SCN5A, SETD1B, SORL1, STAT6, SYT4, TBC1D15, TNFSF4, VCPKMT

Column: NIHMS1554664-supplement-Sup_DataSet_4.xlsx-GO_MDD_AB-Unnamed_60
Genes (55): ANK2, APOA1, ARHGAP17, ARHGEF10L, B4GALT2, BRAP, CDK12, CELSR1, CEMIP, CLDN16, CLDN5, CNTN2, CSF1R, CYLD, DOLPP1, DTX1, EGFR, EPHB2, FADS2, FES, FSD1, GNB1, GPAM, HOOK2, IPO9, MAP3K8, MBIP, MRPS14, MYB, NUP62, OPTN, OR5D18, OR8D1, OSBPL8, P2RY6, PLXNA2, PSMD14, RACK1, RAP2A, RIGI, RIMS4, SGF29, SHH, SKIC8, SLITRK5, SNW1, TFIP11, TGFB1, TGFB2, TLR6, TMED10, TMIGD2, TRIM6, UBE2S, USO1

Column: NIHMS1554664-supplement-Sup_DataSet_4.xlsx-GO_MDD_AB-Unnamed_61
Genes (55): ACAT2, ACTN2, ACVR1, ADD2, ADK, ARFGAP3, ARG1, B4GALNT3, B4GALT6, BBC3, BIRC5, CASP2, CEBPB, CEP170B, CHMP1B, CNEP1R1, CREB1, CSF3, DAGLA, DDIT3, DMAP1, EFNA5, GATA3, GHSR, GNAI1, GSTO1, HSP90AB1, HTRA2, IL13, KLF4, MICAL1, MTRF1, MVD, MYLK2, NELL1, NTRK2, OR10D3, OR6P1, PCLO, PYDC1, RAPSN, RPS6KA5, SLC26A3, SLIT1, SMAD4, SOCS3, TBC1D20, TIMP3, TNRC6C, TOM1L1, TRAPPC12, UBR5, VRK1, ZMIZ1, ZMPSTE24

Column: NIHMS1554664-supplement-Sup_DataSet_4.xlsx-GO_MDD_AB-Unnamed_62
Genes (53): ABI1, AGBL5, AHCYL2, AKT2, APOA1, BAG5, BRMS1L, C1QL3, CAPZB, CCL2, CD79A, CDC6, CDK1, CDK5R1, CIB1, CNR1, CYP7B1, DMRTC2, EGLN1, ETF1, FERMT1, FGF8, FN1, FRYL, GOLGB1, HSF1, JAK2, JPH2, KLHL22, LRRK2, MAEA, MGAT5B, MRGBP, MRPL15, NF2, NFYB, NMU, OR1S2, OR9Q1, PAEP, PDGFB, PFN1, PLIN5, RAB11FIP4, RIMS1, RXYLT1, SESN3, SKAP1, TAF7, TOM1L1, USP6, VAMP8, VPREB1

Column: NIHMS1554664-supplement-Sup_DataSet_4.xlsx-GO_MDD_AB-Unnamed_63
Genes (53): ABL1, APOC2, ARG1, CACNA1C, CAPZA2, CCNY, CD244, CDA, CHADL, CHRNA3, CLIP3, CRTC1, CTNNB1, CYP27A1, DYNC1H1, EFNB3, EPHX2, FCN1, FSCN1, GALNT1, HSPE1, IL2, INSR, KIF18A, LAMTOR1, MAP1A, MAP2, MAPK3, MGAT2, MUL1, MVB12A, MZB1, NIN, NQO1, NR4A3, OR13C3, OR5W2, PARP16, PAX5, PCDH17, PRDM16, RAN, RANGRF, RARG, RPN2, RUVBL2, STXBP1, TM9SF4, TNFRSF18, TREM2, YIF1A, YIPF2, ZMYND8

Column: NIHMS1554664-supplement-Sup_DataSet_4.xlsx-GO_MDD_AB-Unnamed_64
Genes (54): ACTB, AK4, AKAP6, BBC3, CAT, CAV1, CCDC126, CD244, CDC5L, CDK5R2, CNIH2, CRTAM, CTCF, CTSG, CYP19A1, DAG1, DLG1, EDN1, EP400, EPHA4, EXO1, FNTA, GIP, GOLPH3L, HES5, IFNA2, IL2, INS, MAPK3, MRGBP, MTF2, MYZAP, NLRC4, OR2A12, OR52B6, PBK, PCDHB8, PIGZ, PRDM5, PREP, PSEN1, RAB11FIP4, RAD51C, SEPTIN11, SH3GL1, SH3GLB1, SLC8A3, SPP1, STMN3, TWIST1, VPS4A, VTN, WNT1, ZNF746

Column: NIHMS1554664-supplement-Sup_DataSet_4.xlsx-GO_MDD_AB-Unnamed_65
Genes (52): ADCY6, AKR1D1, CAMSAP3, CAPN2, CBLC, CCDC85C, CKS1B, COCH, CYP1B1, DLG1, DNM2, DPAGT1, EFNA1, F3, FGF23, GALNT12, GALNT2, HDAC2, HPS4, HSF4, IGSF9B, LIG4, MAPT, MORF4L1, MRPS7, MYH10, NLGN2, NPFF, NSD2, NUTF2, OR3A2, OR6K2, PANX1, PCDHB10, PDCL2, RAB1B, RBSN, RNF31, RPS6KB1, SETD6, SETDB1, SHLD2, SIRT1, SLAIN2, SLC1A1, SRGN, SSTR1, TGFB1, THY1, TOGARAM1, TUBB1, USP40

Column: NIHMS1554664-supplement-Sup_DataSet_4.xlsx-GO_MDD_AB-Unnamed_66
Genes (49): ACTN2, ADAM21, ALG2, ATG13, BST1, CHRNB1, COL1A2, CYP2C8, DNMT3A, DOLK, EXPH5, FASLG, FOLH1, G2E3, GMPS, HES5, IL1B, IST1, JAK2, JPH3, KIF3A, MAPK3, MCRS1, MMP9, NAPB, NDRG4, NF1, NR2F1, NUP62, OR4C12, OR8D1, PCDHB14, PIK3R2, PKD2L1, PML, RAB21, RPS7, SLC6A4, SMYD2, SNPH, SPART, ST6GAL2, TCF7, TP53BP2, TRAF6, TRERF1, TRPV4, UBE2I, XBP1

Column: NIHMS1554664-supplement-Sup_DataSet_4.xlsx-GO_MDD_AB-Unnamed_67
Genes (50): ADAM15, ADAMTS2, ALG10B, ALG5, ARL8B, ARPC3, BMP7, C3, CAPZB, CCN2, CDK5R1, CLCF1, CLN8, CNTF, CSGALNACT1, CTCF, DSTN, DUSP3, DYNAP, FFAR2, FKBP1B, FOXF1, GSK3A, GSK3B, HECTD1, INSIG2, INSR, IQGAP1, KAT8, KIF3B, KLHL22, LLGL1, MAP3K5, MEF2C, MICU1, MIEF1, MOCS2, MSL1, MTF2, NSMF, OR10D3, OR5H14, PCDHB12, PSMD9, SETD7, STMND1, TET1, UBASH3B, USP19, ZBTB16

Column: NIHMS1554664-supplement-Sup_DataSet_4.xlsx-GO_MDD_AB-Unnamed_68
Genes (51): ADAM12, BCL11A, CALM3, CCR7, CD81, CDCA8, CDH26, CDKN1B, CEMIP, CHEK2, CHMP1B, COL20A1, CYP11A1, EYA1, FFAR2, GAPT, GLT8D2, GOLGA7, GPHN, GSK3B, ILDR1, KCNE1, LMTK3, LYN, MAP2, MAPRE1, MRPS26, MTOR, NEBL, NSD3, OR1S2, OR4A47, PDGFD, PHOX2B, POR, PPM1A, PTN, RFFL, SALL1, SMARCC1, SMCR8, SUPT3H, TBC1D14, TK1, TMED9, TMPRSS11E, TRPV4, TWNK, ULK2, WDR35, XBP1

Column: NIHMS1554664-supplement-Sup_DataSet_4.xlsx-GO_MDD_AB-Unnamed_69
Genes (48): AGR2, AHCYL1, APAF1, APOL2, ATAD5, AZIN2, BCL2L1, CCND1, CDC23, CEACAM8, CHP1, CRP, CST3, CYP1A1, EDN1, FBXO5, GJA1, HIF1A, IFNG, IL26, INA, INPP5E, ITGA1, KAT8, KLC1, LGI1, MAP1LC3A, MMP2, NAT10, NEBL, OR13C3, OR5M10, P2RX5, PDE4B, PIH1D1, QTMAN, RANGAP1, RIN2, SELENON, SSH1, ST6GALNAC3, SUV39H2, SYNPO, TAF7, UBR5, WDR5, YOD1, ZBTB1

Column: NIHMS1554664-supplement-Sup_DataSet_4.xlsx-GO_MDD_AB-Unnamed_70
Genes (49): ADGRE2, ANXA2, ARID5B, ASAP1, ASAP2, ATG14, BICDL1, CD28, CD55, CEBPB, CLN6, CPXM1, CTTN, CXXC1, CYLD, CYP1A2, DOT1L, EDN1, EYA1, FBXL19, FERMT1, FIS1, FLRT3, GAPDH, GCNT7, GLI1, GLI3, GPER1, HOXC10, LAMA1, LAMB2, LRRK2, MAPDA, MICAL1, NUCB1, OR2A12, OR5M11, PARP4, PTPN6, RAPGEF3, SEPTIN4, SNAPIN, SRSF5, SYT11, TNFRSF10B, TRIM25, TRRAP, UBE2G2, WASF1

Column: NIHMS1554664-supplement-Sup_DataSet_4.xlsx-GO_MDD_AB-Unnamed_71
Genes (46): AKT2, ARL6, CABYR, CD83, CDKN1B, CFL1, ENTPD5, EPB41L2, F11, FGF9, FTO, HDAC2, JSRP1, KATNAL1, LDLR, LRAT, MARCHF2, MFN1, MICAL1, MMP24, OR3A2, OR6J1, P2RX1, PAXIP1, PCM1, PIAS4, POSTN, PPARD, PPP1R15A, PRKAG1, PSEN2, RAB11FIP2, RAC2, SAR1B, SIRT5, SLC8A3, SMARCA4, SSH1, TM6SF2, TM9SF4, TNFRSF4, TNFSF10, UBE2G2, UBR5, URB2, VEGFC

Column: NIHMS1554664-supplement-Sup_DataSet_4.xlsx-GO_MDD_AB-Unnamed_72
Genes (46): ACTR3, ACVR1C, APOE, AUTS2, BLM, BOC, C20orf173, CAT, CCNC, CDC34, CHIA, CYP4B1, DCTN3, ELMO1, EPS8, FGFRL1, GFPT1, GPHN, IL13, IL40, INS, MAP3K5, MAPK14, MAPK8, MEF2C, MEFV, MMP15, MT3, MYOM1, NECTIN2, OR4C12, OR4C13, PIH1D1, RAPGEF3, RELA, SLC6A4, SPTBN2, TASP1, TGFB1, TMBIM4, TMEM127, TRIB3, USP7, VIL1, VNN1, WNT11

Column: NIHMS1554664-supplement-Sup_DataSet_4.xlsx-GO_MDD_AB-Unnamed_73
Genes (45): ADD1, AJUBA, APOC1, CARD11, CDK5RAP3, COL5A3, CTPS1, CXCL10, DOT1L, EPB41L3, FHIT, FUT6, GFI1, GPRC6A, HPCA, IL17A, IL4, KIF13A, KLF5, KLHL22, LRRN1, MPP2, MRPS12, MTMR2, NFIB, NR2E1, OR5H14, OTUB2, PIK3R2, PLOD3, PTPN22, RARA, RGCC, RPGRIP1L, SCD5, SEMG2, SMARCA5, SPTBN1, ST3GAL3, TBC1D4, TRAPPC2B, UBE2J1, UVRAG, WASF2, ZP2

Column: NIHMS1554664-supplement-Sup_DataSet_4.xlsx-GO_MDD_AB-Unnamed_74
Genes (43): ACLY, ACSL3, AKAP8, ALG3, AMIGO3, ANKRD17, APLP1, CDH15, CHMP3, CHUK, COBLL1, CXCL11, CYP17A1, CYP4V2, DPY30, EXOSC6, EZH2, IL17F, IL5, KAT6B, MAPK3, NLK, NME6, OR4A47, P2RX7, PPAT, PPIL2, PPP1R9B, PSEN1, RAB11A, RAB3A, RDX, SEMG1, SMOC2, ST3GAL2, SVIP, SYNJ1, SYTL2, TMOD2, TNFAIP1, TOMM20, USP48, VTCN1

Column: NIHMS1554664-supplement-Sup_DataSet_4.xlsx-GO_MDD_AB-Unnamed_75
Genes (44): A4GALT, ARHGAP27, AURKC, B4GALT5, BDNF, C5AR2, CAPZA1, CCND3, CCNL2, CPA1, CRYAB, CSPP1, CYP39A1, DRD2, EIF4A2, FBXO7, GNAO1, GPLD1, GRIN1, GSK3A, IL1B, ITGB5, IWS1, KDM4C, KIF23, MACROD2, MEF2C, NECTIN2, NOS1, NUTF2, OR5M10, OST4, PDGFRB, PLA2G1B, PTPN22, RABGGTB, STARD3, STYX, TGFB1, TLR9, TRAF2, TSC2, TTBK2, YWHAE

Column: NIHMS1554664-supplement-Sup_DataSet_4.xlsx-GO_MDD_AB-Unnamed_76
Genes (44): ANKRD10, ANXA1, AQP8, ARL3, B4GALT3, CDK3, CMA1, CNOT6, COMP, CYP17A1, DAD1, DDOST, FAT1, FBL, FEZ1, GATA3, GATA5, GOLPH3, GRIK5, GRIN1, GRTP1, HIP1, ICAM1, IMPDH2, MED1, MRAS, MRPL34, MTHFR, NR0B2, OR5M11, P2RX3, PKP1, PRKCE, PYCARD, PYGO2, RANGRF, RBX1, RP1, RSAD2, SELENOK, SHANK1, SHLD3, STMN1, UBE2J1

Column: NIHMS1554664-supplement-Sup_DataSet_4.xlsx-GO_MDD_AB-Unnamed_77
Genes (41): ART1, BCL6, CAMSAP2, CAPN3, CHD7, CHMP2A, COBLL1, DHFR2, DRC4, DSG3, EGLN3, EHD1, EXOC6, FOXA2, HAVCR2, HK2, HSD17B7, IL5, KAT2A, NDRG1, NRXN1, OR6J1, P2RX7, P4HA3, PDGFRB, PLEKHG2, PRKD2, PRKDC, PUM1, SHANK2, SLC38A9, SSH1, STX1A, STX4, TAOK2, TFPI2, TRIM9, UBE2D3, WDR82, ZFYVE1, ZNF106

Column: NIHMS1554664-supplement-Sup_DataSet_4.xlsx-GO_MDD_AB-Unnamed_78
Genes (40): ADRM1, ANXA1, ASB2, CA2, CASQ2, CD86, CDH8, CEMIP, CPT1A, CTTN, DHX9, DSG1, EPHB3, EVI5L, EZH1, FADS1, FBXW7, FUT5, GIMAP7, GLI3, HSF1, ITGB5, LAPTM5, MTRFR, NRCAM, OR4C13, P2RY6, POR, PRDM9, PTN, PTTG1, RAN, RASGEF1B, SEC24A, TFDP2, TGFB1, TLL2, TMED3, TNRC6A, TUBB4A

Column: NIHMS1554664-supplement-Sup_DataSet_4.xlsx-GO_MDD_AB-Unnamed_79
Genes (39): ABCA2, ABITRAM, AKR1C2, AKT2, AURKC, BCL2, CCNB1IP1, CD36, CENPE, CHMP1A, CNTN2, DSC3, ESR1, EZR, FAT1, GALNT15, GOLGA2, HAT1, HES1, HIP1R, HTR2B, INPPL1, KCNA6, LAMTOR4, NSD1, PCOLCE2, PRKAA1, RIPK2, SELENOK, SLC1A2, SUPT6H, SYTL1, TPSD1, UGT2A2, UPP1, WNT11, WNT2, ZNHIT1, ZPR1

Column: NIHMS1554664-supplement-Sup_DataSet_4.xlsx-GO_MDD_AB-Unnamed_80
Genes (39): AGO1, ANK3, BIRC7, CDKN2D, CRK, DPYD, DPYSL2, DSC1, EFNA5, ERG28, EZH2, HHLA2, HID1, HYAL1, IFNG, IL10, KMT2D, MAP3K7, MAT2A, MGAT1, MRPL35, MTOR, MYBPC2, NSD2, PGC, PLOD2, PRNP, PSME3, PTK2B, PTPRZ1, SSH1, SUFU, TBCB, TBCK, TGFB1, UBR5, VPS37B, VWF, WNT5A

Column: NIHMS1554664-supplement-Sup_DataSet_4.xlsx-GO_MDD_AB-Unnamed_81
Genes (38): ADAM9, ASIC1, ATP1A3, B3GNT2, C2CD5, CHSY1, CLDN10, CTNNB1, CTTN, CYP2U1, DAD1, EIF4G1, ERAL1, FSD1, GSDMD, HAP1, HLX, HNF1A, HSP90AB1, IL1A, IL36RN, KDM4C, LRRFIP2, LRRK2, MGAT2, NOX4, OPA1, PCOLCE, PCSK5, PPARG, PPARGC1A, RNF24, SACS, SLITRK6, SNX4, TRIM6, USP3, YWHAE

Column: NIHMS1554664-supplement-Sup_DataSet_4.xlsx-GO_MDD_AB-Unnamed_82
Genes (39): ABCG4, ABL1, ADA, ADD1, BAMBI, CASP9, CD164, CDC50A, CHUK, CYP3A4, DENND2A, EPO, ERMP1, FGF21, GCG, GRIN1, INPP5D, IQGAP1, KCNN4, KCTD10, KMT5B, NCKAP1L, NSG1, RAB3D, RNF125, SDF2, SERPINE1, SORL1, SPOCK1, STXBP1, SUPT6H, TET2, THBS2, TLR4, TRIM37, TTL, VPS4A, WNT11, ZAP70

Column: NIHMS1554664-supplement-Sup_DataSet_4.xlsx-GO_MDD_AB-Unnamed_83
Genes (39): ABL1, ASAP3, C9orf72, CARD11, CD19, CSGALNACT2, CYP3A7, DNAH11, EZH1, FDX1, IFIH1, IL1A, IL33, KLF1, LARGE1, LYN, MIB1, MMP11, MYBPC2, NAA40, NGF, NRP1, OAZ1, PCDH8, PCLO, PLOD3, PREX1, PRMT8, RAD9A, RARG, SEPTIN12, SETMAR, SNX14, TACR1, TFDP2, TLR4, TRPM4, UBE2D3, UTRN

Column: NIHMS1554664-supplement-Sup_DataSet_4.xlsx-GO_MDD_AB-Unnamed_84
Genes (39): ARID3A, AVIL, CDHR5, CH25H, CLIP2, COX4I1, CYP11B1, DYDC1, EML2, EPB41L1, F2, FBXW7, GGT5, HDAC5, IGFBP2, IL10, IL33, ING4, INS, JAK3, JTB, KCNA1, MGRN1, NOX4, NSG2, PDCD10, PDCD5, PNP, POGLUT2, RARRES2, ROBO3, ROCK2, SH3BP5L, SLIT1, SPTBN1, STX1B, TLR2, UBXN2A, USP6NL

Column: NIHMS1554664-supplement-Sup_DataSet_4.xlsx-GO_MDD_AB-Unnamed_85
Genes (37): ADAMTS2, AEBP1, AKIRIN2, ARHGAP1, ARHGAP28, BICD1, CRYAB, CYP11A1, CYP4A22, DDX60, DNM1, ECT2, F2R, FBXO31, FUT3, FZD4, GGT1, GPI, IL1RN, IL33R, IL36R, LRRC32, MICAL1, OPA1, P2RX2, P2RX6, RARA, SCCPDH, SFPQ, SH3BP1, SLC5A5, STT3A, SUPT6H, UCHL1, VASP, ZNF274, ZNF451

Column: NIHMS1554664-supplement-Sup_DataSet_4.xlsx-GO_MDD_AB-Unnamed_86
Genes (38): ADD1, AKT2, ALDH5A1, APRT, ARL8A, BEND3, CANT1, CASP1, CBY1, CCSAP, CIDEB, CKAP2, CTBP2, DVL1, GADD45A, GGTLC2, GYPC, LRRK2, MBTPS1, MEGF9, MKKS, NSD2, PIK3R2, PLEK, PPARG, PXN, RBP4, RUFY1, SENP6, SLC8A1, SPTBN1, STUB1, TRAPPC8, TRIOBP, TYW5, UGT2A3, WLS, ZPR1

Column: NIHMS1554664-supplement-Sup_DataSet_4.xlsx-GO_MDD_AB-Unnamed_87
Genes (38): ACOT13, ADPRHL1, AKAP5, ASAP3, BRD8, CD58, EHD1, EIF3A, ELFN1, EPHB1, GSK3A, HMGXB4, JOSD1, KLF4, KLKB1, MAD2L2, MAPKBP1, MRPL47, NT5M, OGN, OSBPL1A, PCNA, PICK1, PIGC, POFUT3, PPARGC1A, PRKD1, RALB, RTN4, SEMA7A, SHMT1, SLC9A1, SUZ12, TANK, TGFB1, TUBGCP3, UBE2I, ZBTB17

Column: NIHMS1554664-supplement-Sup_DataSet_4.xlsx-GO_MDD_AB-Unnamed_88
Genes (37): ANP32B, ARHGAP28, ASPN, BFAR, CARD8, CCR7, CD2, DHRS7C, EHMT1, ETV5, GALNT5, GLDC, GOLGB1, HCLS1, HMOX1, HTRA2, ICAM1, IFNG, IL21, KDM1B, LZTS2, MACROH2A1, MAP2K5, NAA40, NMNAT2, NPC1, PEMT, PIK3CG, PKP4, PML, PROX1, PRPS1L1, RABGEF1, RHBDD3, THG1L, TMOD1, TNRC6B

Column: NIHMS1554664-supplement-Sup_DataSet_4.xlsx-GO_MDD_AB-Unnamed_89
Genes (37): ACR, APOBEC3G, CCDC88A, CENPC, CHGA, CPSF6, CYP2C19, DRD1, ECM2, FKBP1A, GRB10, INPP5J, KAT2B, KIF14, MYC, NLRP12, NRG1, PCDH10, PDPK1, PIK3R2, PLEKHG2, PLK3, POSTN, PRDM4, RAB11FIP1, RBX1, RNF40, SETD2, SOD1, SOX1, STX17, SUB1, TNFSF4, TUBD1, UGGT1, VIL1, ZP4

Column: NIHMS1554664-supplement-Sup_DataSet_4.xlsx-GO_MDD_AB-Unnamed_90
Genes (37): ADNP, AKAP9, AMBP, APP, C2CD5, C9, CCT4, CDK5RAP3, CLSTN3, DAAM1, DESI1, DGKI, GHRH, GHRHR, GOLIM4, GSK3A, HERC1, HIF1AN, ING4, KANSL3, MPL, MRPL50, NME2, PDE6D, PLAGL1, PRKN, PTP4A3, PXN, RIPK1, SETD3, ST6GALNAC4, TBCK, TF, TRDN, TSHB, TSLP, VAV1

Column: NIHMS1554664-supplement-Sup_DataSet_4.xlsx-GO_MDD_AB-Unnamed_91
Genes (36): ALKBH3, AUTS2, AVP, BCL10, CCN2, CDH24, CTSG, DPM2, DPYSL3, EZH2, GCG, GLI3, GOLT1A, GPR68, INCENP, KMT5A, LBR, LDHA, MRPL15, MTCH1, NPSR1, PARK7, POPDC1, PPM1A, SH3BGR, SLAIN2, SLC9A1, SOCS3, SPOCK2, SUDS3, TNFRSF21, TNFSF4, TRAPPC10, TRPM7, TUBGCP6, UBE2W

Column: NIHMS1554664-supplement-Sup_DataSet_4.xlsx-GO_MDD_AB-Unnamed_92
Genes (36): ARRB1, BICDL2, CAPN3, CD274, CDC42EP1, CDH11, CRBN, DGKQ, DRD2, FUT1, GCK, GSKIP, GZMH, HCK, HSPD1, ICAM1, IFIH1, KAZALD1, MAPT, MITD1, NELFA, P2RX2, P2RX4, PCBD1, PDCL, PKD2, RARRES2, RDX, RHOU, RNF8, RPS6KA1, SNX3, SPRY4, SYNJ1, TRPV4, UBR5

Column: NIHMS1554664-supplement-Sup_DataSet_4.xlsx-GO_MDD_AB-Unnamed_93
Genes (35): ADCY9, AHR, BAIAP2L2, BANK1, C5, CASP1, CDC50A, CDH13, CHD8, CIB2, CYP39A1, CYP7A1, DENND2D, ECT2, ESPN, EZR, GAL3ST3, GZMB, HTR2A, HTT, LOXL3, MYB, NFKBIZ, PARP6, PIAS4, PLEKHG2, PRDM13, RAB29, RACGAP1, SAXO6, SMC3, SMYD3, SPTBN5, TNFSF11, UBE2B
